Paper: PMC12817777 (part 2 of 2)
Source: Rummagene, which extracts columns of genes from supplementary tables. Genes are given as human symbols even where the study used another organism, and not in the table's order.

Column: 13073_2025_1573_MOESM1_ESM.xlsx-TableS5-Unnamed_4
Genes (94): PIP4P2, PGM1, NMRK1, TRMT2A, PCCA, ARG2, CHPT1, GLS, UPP2, GPD1, ALAS2, PTEN, AADAT, RDH5, OSGEP, SETDB2, SCD5, OLAH, TK2, SOAT2, BCKDHB, TP53I3, TPST1, PRKG1, SLC27A5, GADL1, B3GALT1, BDH2, MTAP, GCNT2, GRK3, CERS3, LIPE, NT5C3B, IMPDH2, ALDH3A1, ACSL1, GNPDA2, ME3, SUCLG1, GGT5, ALDH1L1, HMGCLL1, CSGALNACT1, GPT, RIMKLB, PHKG1, CYP11B1, PCK1, DCT, HMGCS2, MTHFD2L, ACADS, IP6K1, NMT2, PDP2, PM20D1, LPO, TYW1B, KYAT1, GYS2, GYG2, ALOX12, OXCT1, PCYT1B, ACYP2, B4GALT6, EPHX2, SETD3, EZH1, SHMT1, PRKAA1, MCCC1, GLUD2, HAO2, H6PD, CDADC1, CHKA, PTGDS, ACO1, FHIT, MAN2A2, ACACB, KL, LPCAT2, NUS1, PTGS2, ALDH1A1, GSTO2, HTD2, PAPSS1, ASPG, AK4, DTWD1

Column: 13073_2025_1573_MOESM1_ESM.xlsx-TableS6-Unnamed_3
Genes (140): AADAT, PDXP, EPHX3, POFUT2, PTDSS1, ALDH9A1, HAO1, GPD1L, PCK2, BCAT1, HMGCS1, GPT2, XYLT2, B4GALT5, RIMKLA, GAPDH, ABHD2, ADH7, ALDH1L2, AK4, DCK, HSD17B10, CDS1, ACY1, GCNT3, CDA, DTWD2, MAT2A, IMPDH1, DHDH, BCKDHA, OXCT2, MICAL1, ITPKA, CYB561A3, PGM2, ALAS1, PTGS1, FASN, MIF, PLD2, SELENOI, SLC27A2, PDP1, ALDH3B1, ENTPD3, NT5C3A, NADK, FOLH1, ALDOA, CSGALNACT2, ACO2, OGDH, ENPP4, SOAT1, OSGEPL1, CYP4A22, GNPDA1, CYP4F3, GGT1, PCYT1A, BDH1, UPP1, AKR1C4, ME1, NUDT5, PDK1, DHFR, METTL18, DDAH1, ALKBH4, LACC1, FAR2, SETDB1, TPTE2, AKR1B15, PHKG2, FUT2, SPHK1, ASRGL1, MAN2A1, ACOX1, AGXT, FNTB, ACOT8, CA2, GSTO1, EZH2, HMGCL, AHCY, NMT1, B3GALT2, GPCPD1, GAA, ACY3, SHMT2, PCBD1, HS3ST5, NMNAT1, GUSB, B3GAT3, TPH2, GYG1, PRKG2, LPCAT1, GRK1, MTHFD1, ACACA, RDH16, PON1, GAD2, TUT7, TK1, NUDT13, MTHFD2, PIP4P1, CERS6, CERS2, DCP2, SCD, AKR1C2, ETNK2, CYP11B1, PCCB, ACSS1, NMRK2, ARG1, TPST2, INPP4A, ECHS1, TYW1, PAPSS2, GRK2, PGLS, IVD, SAT1, GYS1, HSD3B1, PRDM9, ALOX15

Column: 13073_2025_1573_MOESM1_ESM.xlsx-TableS6-Unnamed_4
Genes (114): EZH1, SCD5, ALOX12, CYP11B2, HMGCS2, GYG2, DTWD1, HTD2, PTGS2, PLD1, ARG2, SPHK2, ASPG, DGUOK, MTAP, IMPDH2, AKR1C1, B3GALT1, SOAT2, PIP4P2, GRK3, ALAS2, ME3, PRKG1, CERS3, TK2, SLC27A5, TPH1, AK3, INPP4B, GRK7, GCNT2, GGT5, BCAT2, MTHFD2L, PM20D1, AGXT2, OLAH, FHIT, ACADS, HSD3B2, XYLT1, ALDH1L1, HAO2, PGM1, B4GALT6, ACOX3, LIPE, PTDSS2, PCK1, FNTA, MAT1A, BCKDHB, PDP2, NT5C3B, DHFR2, CA1, GSTO2, PCYT1B, FAR1, PAPSS1, KYAT3, ALKBH1, PCBD2, GPD1, PHOSPHO2, RDH5, PHKG1, PTEN, DCT, FUT1, ALDH1A1, POFUT1, GDPD5, CEPT1, CYP4F2, NUDT12, NADK2, BDH2, UPP2, NMRK1, CERS5, TYW1B, MAN2A2, RIMKLB, NUDT18, SETD3, OXCT1, ACO1, GAPDHS, PCCA, EPHX2, GYS2, OSGEP, PON3, GPT, GNPDA2, TPST1, H6PD, OGDHL, AHCYL2, NAALAD2, NMT2, HMGCLL1, GAD1, KL, CSGALNACT1, SHMT1, ACACB, CDADC1, LPCAT2, SETDB2, DDAH2, ALDH3A1

Column: 13073_2025_1573_MOESM1_ESM.xlsx-TableS7-Unnamed_3
Genes (140): NAT2, CYP4F3, PRMT5, SULT2A1, NADK, FOLH1, MFNG, GSTO1, ACOT8, SHMT2, CERS6, HMGCL, ACACA, DHFR, PANK1, GYS1, LBR, ENPP4, PCCB, PYGL, CERS2, ME1, CEPT1, ASRGL1, ALDH9A1, GRK2, TPH2, MIF, NSD2, CYB561A3, GPT2, PRDM9, FUCA2, PIK3CG, SETDB1, GLYATL2, EPHX3, B4GALT5, NT5C3A, BCAT1, CYP7B1, GLS, UPP1, PDK1, GNPDA1, CEL, LPCAT1, PGLS, ADH7, GPAT4, MAT1A, NUDT11, PHKG2, GGT1, MGST3, PON2, NUS1, PRKAA1, ACOX1, ECHS1, XYLT1, IMPDH1, ETNK1, NUDT5, HSD17B10, DHDH, EZH2, B3GALT2, ALAS1, FUT2, ALKBH4, PCYT1A, CLP1, BCKDHA, FNTA, PDP1, SLC27A2, MTHFD2, OXSM, CBR3, ALDH3B1, MTHFD1, HS3ST5, ABHD2, ACO2, CRAT, TPST2, HAO1, MCAT, ALOX12, NDST3, SAT1, GYG1, PDE3B, AHCY, AKR1B15, DCK, AADAT, OLAH, TPTE2, MAN2B1, NUDT22, MCCC1, PDXP, PCK2, PTGS1, ACSM2A, DDAH1, CES5A, TK1, CDA, AK3, NOS2, CSGALNACT2, SPHK1, OGT, GXYLT1, SCD, DEGS1, PRODH2, TUT7, HMGCS1, CYP2C19, UCK2, METTL18, AKR1C4, POFUT1, CDS1, SOAT1, GAD2, AWAT2, ACY3, PTDSS1, INPP4A, SPTLC1, EXTL3, GUSB, PDHA1, PGK1, ALDH1L2

Column: 13073_2025_1573_MOESM1_ESM.xlsx-TableS7-Unnamed_4
Genes (101): DCT, GPT, PNKP, ALDH1A1, PM20D1, PHOSPHO2, PHKG1, SLC27A5, PTDSS2, EZH1, B3GALT1, BCKDHB, FASN, CDADC1, GLS2, GSTO2, CERS3, INPP4B, SOAT2, CERS5, PTEN, EPHX2, LPCAT2, MCCC2, LIPE, PDP2, ALDH3A1, CYP4F2, FUT1, GGT5, AWAT1, TM7SF2, ABHD2, ALDH1L1, MTHFD2L, PCCA, ACOX3, NT5C3B, GXYLT2, DDAH2, SHMT1, FUCA1, TK2, UPP2, NUDT14, PTGS2, PRODH, PGK2, SCD5, GYG2, KL, FHIT, ACOT4, NADK2, DHDDS, DEGS2, KYAT3, IMPDH2, AK4, ALOX15, EXTL2, MAT2A, POFUT2, PRKAA2, BCAT2, CHPT1, DHFR2, ASPG, AHCYL2, CBR4, EOGT, NUDT10, GNPDA2, TPH1, GYS2, NUDT18, HAO2, TPST1, ACACB, GRK3, PCK1, SPHK2, SETD3, XYLT2, ME3, SETDB2, H6PD, B4GALT6, ALAS2, ALKBH1, PCYT1B, NAT1, CYP2C9, CROT, HMGCS2, CSGALNACT1, GAD1, NAALAD2, FNTB, HMGCLL1, ACO1

Column: 13073_2025_1573_MOESM1_ESM.xlsx-TableS8-Unnamed_3
Genes (34): BDH1, LACC1, GUSB, IVD, GSTO1, ALDH3B1, CDA, B4GALT5, EZH2, NMT1, AGXT, GLS, BCKDHA, ACOX1, HMGCS1, ENPP4, MIF, CHST7, CEPT1, PCCB, TYW1, NT5C3A, EPHX3, GADL1, NUDT11, MAOB, CYP4F2, HMGCL, IP6K3, FAAH2, B3GALT2, KYAT3, SCD, FASN

Column: 13073_2025_1573_MOESM1_ESM.xlsx-TableS8-Unnamed_4
Genes (34): CHST3, CYP4F11, BCKDHB, MCAT, ACADS, KL, ALDH3A1, HMGCLL1, BDH2, MTAP, AGXT2, KYAT1, NUDT10, CDADC1, NMT2, DCT, NT5C3B, PCCA, B3GALT1, HMGCS2, IP6K1, ACOX3, CHPT1, MAOA, CSAD, SCD5, EZH1, FHIT, B4GALT6, GLS2, FAAH, EPHX2, GSTO2, TYW1B

Column: 13073_2025_1573_MOESM1_ESM.xlsx-Table_S9-Unnamed_4
Genes (48): CDKN2A, NOS1, APBB2, ABCD2, ZNF33A, CCR1, SLC25A6, APC, KCNJ12, ADCY7, ZNF254, SHANK2, ZNF195, ANGPT2, TCL1A, C1QBP, BPHL, COX4I1, APBA2, ACTB, BCL2, MAP3K7, EIF2S3, TRIM48, AOC1, ARG2, AOC2, ADRA1A, OPCML, TMEM128, MLANA, SLITRK2, ADD3, ACY1, CA6, PRR20A, TGIF1, NTS, ATAD1, GBX2, AGL, FAT1, BRCA2, HTR1A, CDKN1B, LARGE1, GCHFR, ABCA2

Column: 13073_2025_1573_MOESM1_ESM.xlsx-Table_S9-Unnamed_5
Genes (45): FOXF1, PEBP1, ABL1, CASP8AP2, GLDC, PIGH, FRG1, ACP5, ADRA2A, KIF2A, A1BG, RAD51, ALAS1, MAP2K3, MYOM1, CDKN2B, FRY, CDK5, CYLD, ZNF37A, CDH7, CCR3, ALX1, KIF21A, OTOP1, PDK3, IGSF9B, NUP88, RBM47, GNA12, ENO1, ARSD, DEFA1, OR4A5, BNIP3L, SERPINB1, SPP2, KCNN2, PRR20B, CREBL2, TCL1B, AMY1A, TRIM2, ARL4D, SLITRK2

Column: 13073_2025_1573_MOESM1_ESM.xlsx-Table_S9-Unnamed_6
Genes (43): ARSL, ZFP42, ANKRD6, CWC27, RABEP1, POLA1, TLE5, ALG10, DLGAP1, FOXF2, ZNF248, PRR20C, CYB5A, GABRA5, NCAPD3, RAD51B, MCC, CCR5, OR4C46, INSL4, DICER1, ARF4, CHRNA2, CHRNA9, N4BP2L2, ABO, GPER1, TMEM11, AMY1B, ARL4C, ARFIP1, DEFA3, SALL1, PIK3CD, DPP6, FOXL1, DUSP5, RASSF9, SPANXN1, ATP6V0A1, EMP1, RPUSD2, PRKAB1

Column: 13073_2025_1573_MOESM1_ESM.xlsx-Table_S9-Unnamed_7
Genes (39): LFNG, FECH, LPIN2, ALG10B, NLRP1, CLU, FOXC2, FOXC1, ARSF, SH3BP4, AMY1C, TOX3, RMDN3, AK1, RFC5, PDS5B, PGGT1B, GPR19, SLC2A5, HABP2, PRR20D, GET3, BRCA1, SAT1, EN2, VTI1B, GABRB3, DMRTA1, USP22, TRIML2, NSUN7, DIMT1, XCR1, DEFA4, JAK2, PEG3, ACAD8, MGAT4C, MDN1

Column: 13073_2025_1573_MOESM1_ESM.xlsx-Table_S9-Unnamed_8
Genes (39): EZH1, GMDS, RPS5, BRD7, ASMT, GABRG3, ANKRD30A, ZFX, GBX1, MXI1, BST2, ZFYVE26, DPYSL2, CACNA1D, KNL1, IRF8, AMY2A, FBXW7, WSCD1, KDSR, LYRM2, ASS1, N4BP2L1, RFX3, CIT, GRIN2B, GLRX5, SLC6A15, UGT1A10, H6PD, NUDT1, IPO11, DHRS7B, B3GAT1, SRP19, DEFA5, NDC80, CPNE8, LTF

Column: 13073_2025_1573_MOESM1_ESM.xlsx-Table_S9-Unnamed_9
Genes (36): MYL3, MND1, EPHX2, G6PC1, TRIML1, PCYT1B, LRRIQ1, AMY2B, MYL12A, C8G, CCDC32, C14orf132, UGT1A8, AURKC, AIPL1, SPECC1, RDH11, TCF7L2, PDGFA, GALR1, UBE4B, DEFA6, BACH2, GPRC5A, IRF4, REEP5, FBXO21, KIAA0513, C3, HEATR3, DNASE1L3, ZSWIM6, CSF2RA, RLN1, MNX1, THYN1

Column: 13073_2025_1573_MOESM1_ESM.xlsx-Table_S9-Unnamed_10
Genes (37): HEBP1, RDH12, PTH1R, NOD2, GRP, COL11A1, IL3RA, TRPM1, PRDX4, HTR5A, TSPAN19, NQO2, CACNA1A, TECTB, CLSTN1, EMC8, UGT1A7, CACNA1B, GJA10, CHST14, DERL2, NTM, SYNE3, CDRT15L2, ZNF25, ZNF8, CCR10, DUSP7, RLN2, NREP, SMCHD1, PMS2, RXFP2, PTK2B, HSPB8, DEFB1, FHDC1

Column: 13073_2025_1573_MOESM1_ESM.xlsx-Table_S9-Unnamed_11
Genes (32): PRKAR1B, FHIT, CALR, PPP2R2A, TAOK3, DDX47, DBT, FRG2, NDN, METTL4, HCRT, CLMN, DEFB4A, NATD1, SLC1A1, RNF180, CRIPTO, TIGD4, ZNF17, CD99, UGT1A6, GSE1, CTNNBIP1, TENT4B, XPNPEP1, INSIG1, PIMREG, LMAN1, ACOT9, KYAT1, SERPINB6, JAM3

Column: 13073_2025_1573_MOESM1_ESM.xlsx-Table_S9-Unnamed_12
Genes (33): SHOC2, S1PR1, UGT1A5, ZAR1L, CAPS, NKD1, GINS2, PNMA2, CCRL2, OCA2, TRIM36, KCNH2, MANSC1, EMILIN2, TMEM154, DHX33, DUX4, VLDLR, VSIG10, SERPINB9, FSCN1, MBP, GSC, APOO, FLNB, ENTPD2, GLB1L2, NMNAT1, PRKX, CLN8, SREK1IP1, MZF1, HSD17B1

Column: 13073_2025_1573_MOESM1_ESM.xlsx-Table_S9-Unnamed_13
Genes (31): RGS7BP, CDK9, MAFK, CXCR6, IFI35, TRIM35, ZNF132, SMC3, ZDHHC7, LGALS9B, NOS3, GPR157, VPS26B, UGT1A9, SNRPN, CXorf51A, MIS12, TUBB2A, SHOX, MYOM2, PUM3, KLHL15, GPRC5D, CD70, SNX20, EXTL2, MC4R, FEM1C, GPR27, WSB2, SYNE3

Column: 13073_2025_1573_MOESM1_ESM.xlsx-Table_S9-Unnamed_14
Genes (29): EPB41L4A, CNEP1R1, MTHFSD, PTCHD1, NARS1, GRM2, SMNDC1, RCL1, SCARA3, CCR9, RPAIN, UGT1A4, CEL, PTPRN2, MYL12B, TJP1, XG, VCAM1, FAM234B, DLGAP2, MAD1L1, GLB1L3, ADGRE5, NBR1, SUDS3, SPSB1, LRRC70, RIPK1, ZNF134

Column: 13073_2025_1573_MOESM1_ESM.xlsx-Table_S9-Unnamed_15
Genes (25): INSL6, DUSP16, SUPT20HL2, NAGLU, SLC25A33, ITIH1, CRISPLD2, CDC14A, NFATC1, CDKN2D, SRRM4, SPATA19, UBE3A, YTHDC2, NBEAL2, PDCD4, PRP4K, UGT1A1, GTPBP6, EIF3B, STMN4, RARRES2, SHISAL2B, ZNF135, MFHAS1

Column: 13073_2025_1573_MOESM1_ESM.xlsx-Table_S9-Unnamed_16
Genes (22): AP5Z1, ZNF154, UGT1A3, RTCA, KDM4C, LZIC, AKAP17A, ECI2, TSSK1B, SETD2, RHEB, ACSL5, SCIMP, ITIH3, IGSF9B, MKRN3, CNN1, APOLD1, SERPINB2, ARHGEF10, COL5A1, ARX

Column: 13073_2025_1573_MOESM1_ESM.xlsx-Table_S9-Unnamed_17
Genes (21): FAM50B, RBP7, PLPPR4, CXorf58, CCDC60, LOC728392, RANBP6, GSG1, ADAP1, UBE2M, ITIH4, SHH, RPL27, DAPK3, GPAM, CRAT, PRSS50, ATP8B1, KBTBD11, ASMTL, HJURP

Column: 13073_2025_1573_MOESM1_ESM.xlsx-Table_S9-Unnamed_18
Genes (21): KSR2, STARD4, SLC35A3, ZDHHC6, GYG2, ZNF264, CD274, TRPM8, HERC2, SLC2A7, MITF, SLC4A2, EXOC2, SPAG11B, IQCE, SERPINB5, STAT3, DBH, TUNAR, LZTFL1, DHPS

Column: 13073_2025_1573_MOESM1_ESM.xlsx-Table_S9-Unnamed_19
Genes (23): SUPT20HL1, TMEM233, ZBED1, SMARCD3, SLC6A20, SERPINB8, SUN1, TRIM28, SNURF, AK3, CNTN3, BBIP1, DNASE2, CCDC112, WRNIP1, CIBAR2, SARDH, DPH5, STAT5A, AGAP1, BORCS5, FBXO25, TMEM201

Column: 13073_2025_1573_MOESM1_ESM.xlsx-Table_S9-Unnamed_20
Genes (19): ZNF256, VIPR2, DNM1, DNM2, VTI1A, STAT5B, LRRC2, FAN1, GPR88, WIPI2, SERPINB10, MXRA5, AGPAT5, DUSP22, SPATA6L, DCP2, PDHB, MSL3B, KCNJ18

Column: 13073_2025_1573_MOESM1_ESM.xlsx-Table_S9-Unnamed_21
Genes (18): SLC22A23, INTS1, TRMT13, XRCC2, MLX, CYFIP1, TICAM2, MROH2A, ZNF211, PRKCD, CDC37L1, SERPINB13, CSMD1, PPP2R3B, FYCO1, TOR1A, DNMT1, RBM20

Column: 13073_2025_1573_MOESM1_ESM.xlsx-Table_S9-Unnamed_22
Genes (16): TUBG1, ENDOG, PLCXD1, EEF2, MCPH1, PLGRKT, ENTREP2, SNX8, TRAPPC2B, PMAIP1, FOXQ1, PALMD, ASIC3, RTP3, CLMB, PTPRG

Column: 13073_2025_1573_MOESM1_ESM.xlsx-Table_S9-Unnamed_23
Genes (14): RND2, PPP1R3B, ELAVL1, ENG, ZNF274, SERPINB3, NPAP1, CRLF2, UBE3C, PRMT6, RIC1, HUS1B, ROBO1, MRM2

Column: 13073_2025_1573_MOESM1_ESM.xlsx-Table_S9-Unnamed_25
Genes (15): ALS2CL, AOC3, RPL29, CLDN23, DHRSX, SLC27A5, SLC71A1, PDCD1LG2, ABCF2, KLF13, FCN2, ZNF236, CCZ1, PXDC1, ADGRE1

Column: 13073_2025_1573_MOESM1_ESM.xlsx-Table_S9-Unnamed_26
Genes (11): BECN1, TMIE, SERPINB7, FPGS, ATXN7, RNF216, MAGEL2, DEFB104A, ZIM2, FASTK, EPOR

Column: 13073_2025_1573_MOESM1_ESM.xlsx-Table_S9-Unnamed_27
Genes (13): ABCB8, MTMR10, TNFRSF11A, FUT7, OLFM3, PSME3, NEK4, ZNF324, P2RY8, NR2F6, FAM217A, TPD52L3, CYP2W1

Column: 13073_2025_1573_MOESM1_ESM.xlsx-Table_S9-Unnamed_28
Genes (12): PAXIP1, CHMP2A, ARSH, GLE1, LRRC39, DNAAF5, NSMCE3, PRAG1, IL33, TKT, FARSA, CTDP1

Column: 13073_2025_1573_MOESM1_ESM.xlsx-Table_S9-Unnamed_29
Genes (12): GIMAP2, FCER2, RAMP2, CCR2, ZNF544, SLC30A7, DMAC1, TMF1, SOCS6, ATP10A, GOLGA2, CHST12

Column: 13073_2025_1573_MOESM1_ESM.xlsx-Table_S9-Unnamed_30
Genes (13): NIPA2, FUT3, TNNC1, SASS6, UHRF2, EPN1, TDRP, MYLK4, TMEM176B, RADIL, ONECUT2, VAT1, RAPGEF1

Column: 13073_2025_1573_MOESM1_ESM.xlsx-Table_S9-Unnamed_31
Genes (13): FUT5, REPIN1, ERICH1, WNT5A, CHRFAM7A, PAPOLB, GRIN1, TUBB2B, ZNF586, FRRS1, KCNH4, VPS4B, BRD10

Column: 13073_2025_1573_MOESM1_ESM.xlsx-Table_S9-Unnamed_32
Genes (11): HSPA5, ZNF516, FAM20C, ZNF444, FUT6, SLMAP, PSMG4, ZNF596, PRKAG2, KCNV2, TUBG2

Column: 13073_2025_1573_MOESM1_ESM.xlsx-Table_S9-Unnamed_33
Genes (9): LCN1, COA3, ZNF416, ACOX2, GLIS3, RBAK, NUB1, TSHZ1, GCDH

Column: 13073_2025_1573_MOESM1_ESM.xlsx-Table_S9-Unnamed_34
Genes (10): PSMC3IP, ZNF446, MICALL2, CHPF2, BAP1, CD226, ARHGAP11B, DEFB105A, GNA11, LCN2

Column: 13073_2025_1573_MOESM1_ESM.xlsx-Table_S9-Unnamed_35
Genes (10): PLPP6, DEFB106A, LMX1B, CADPS, VN1R1, WNK4, NCAPG2, FBXL18, GNA15, MALT1

Column: 13073_2025_1573_MOESM1_ESM.xlsx-Table_S9-Unnamed_36
Genes (10): DEFB107A, SUCLG2, PLEKHH3, ZNF304, TXNL4A, TTYH3, DYNC2I1, TUBGCP5, NOTCH1, GNG7

Column: 13073_2025_1573_MOESM1_ESM.xlsx-Table_S9-Unnamed_37
Genes (9): ADNP2, PSMG3, ODF2, HESX1, COASY, GIMAP4, NIPA1, ZNF471, GTF2F1

Column: 13073_2025_1573_MOESM1_ESM.xlsx-Table_S9-Unnamed_38
Genes (8): CHLSN, DNAJB1, GIMAP5, PAEP, UBA3, PHLPP1, AARSD1, USP29

Column: 13073_2025_1573_MOESM1_ESM.xlsx-Table_S9-Unnamed_39
Genes (9): PBX3, RRP9, ICAM1, NEDD4L, ZNF71, TMEM176A, VPS25, OTUD7A, CARD11

Column: 13073_2025_1573_MOESM1_ESM.xlsx-Table_S9-Unnamed_40
Genes (8): TNRC18, GHDC, MAGI1, PIGN, PTPA, ICAM3, ZNF667, ACTR3B

Column: 13073_2025_1573_MOESM1_ESM.xlsx-Table_S9-Unnamed_41
Genes (9): XKR5, ZSCAN18, PPP6C, ZFAND2A, PSMD6, ESYT2, GOLGA6L2, ICAM4, RTTN

Column: 13073_2025_1573_MOESM1_ESM.xlsx-Table_S9-Unnamed_42
Genes (9): IL12RB1, KMT2C, PTGDS, USP17L8, COX19, PARP3, TMEM106A, KCNG2, OR4N4

Column: 13073_2025_1573_MOESM1_ESM.xlsx-Table_S9-Unnamed_43
Genes (7): ARL6IP5, ZSCAN5A, SALL3, ILF3, GALNT11, RALGDS, CNTD1

Column: 13073_2025_1573_MOESM1_ESM.xlsx-Table_S9-Unnamed_44
Genes (9): CDH20, USP17L1, INSL3, RPL7A, RUNDC1, RPP14, GPR146, LMBR1, ZNF329

Column: 13073_2025_1573_MOESM1_ESM.xlsx-Table_S9-Unnamed_45
Genes (9): AMZ1, ZNF419, DEFB103A, FAM107A, GOLGA6L1, RPL12, INSR, CDH19, RETREG3

Column: 13073_2025_1573_MOESM1_ESM.xlsx-Table_S9-Unnamed_46
Genes (10): CAVIN1, RXRA, ZNF552, GOLGA8G, NOM1, JAK3, OR4F21, TIMM21, NISCH, TMEM184A

Column: 13073_2025_1573_MOESM1_ESM.xlsx-Table_S9-Unnamed_47
Genes (8): ZNF671, TMUB1, TWF2, BRAT1, FAM90A7, JUNB, SET, RAX

Column: 13073_2025_1573_MOESM1_ESM.xlsx-Table_S9-Unnamed_48
Genes (7): TMX3, SDK1, SNAPC4, FAM90A10, JUND, PDZRN3, ZNF606

Column: 13073_2025_1573_MOESM1_ESM.xlsx-Table_S9-Unnamed_49
Genes (7): KCNN1, SPTAN1, AGAP3, FOXK1, ZCCHC2, ZBTB45, RAD54L2

Column: 13073_2025_1573_MOESM1_ESM.xlsx-Table_S9-Unnamed_50
Genes (6): STXBP1, MMD2, ZNF587, ZNF532, FRMD4B, LDLR

Column: 13073_2025_1573_MOESM1_ESM.xlsx-Table_S9-Unnamed_51
Genes (6): GALP, ASB10, STAB1, CYP4F3, SURF1, ZNF407

Column: 13073_2025_1573_MOESM1_ESM.xlsx-Table_S9-Unnamed_52
Genes (9): SURF2, TASOR, CNDP2, RNF32, ZNF551, CCDC200, LYL1, SLC29A4, DLGAP2

Column: 13073_2025_1573_MOESM1_ESM.xlsx-Table_S9-Unnamed_53
Genes (8): RYBP, PTGES3L, SURF4, MAN2B1, ZNF835, RELCH, DEFB109B, RSPH10B

Column: 13073_2025_1573_MOESM1_ESM.xlsx-Table_S9-Unnamed_54
Genes (7): ZIM3, ABHD14A, CCDC102B, PTGES3L-AARSD1, MATK, MED22, GIMAP8

Column: 13073_2025_1573_MOESM1_ESM.xlsx-Table_S9-Unnamed_55
Genes (8): UNCX, RAB8A, CRYGN, USP17L4, SURF6, RBFA, POC1A, ZNF837

Column: 13073_2025_1573_MOESM1_ESM.xlsx-Table_S9-Unnamed_56
Genes (7): ZNF543, MLLT1, TRAF2, DNAH1, USP17L3, RBM33, SLC66A2

Column: 13073_2025_1573_MOESM1_ESM.xlsx-Table_S9-Unnamed_57
Genes (8): ELFN1, MYO1F, NETO1, LRIG1, SPAG11A, GALNTL5, NLRP13, TSC1

Column: 13073_2025_1573_MOESM1_ESM.xlsx-Table_S9-Unnamed_58
Genes (7): GADD45B, GIMAP7, TTF1, NLRP8, PARD6G, ERC2, OR4M2

Column: 13073_2025_1573_MOESM1_ESM.xlsx-Table_S9-Unnamed_59
Genes (7): GRIFIN, GIMAP1, CNDP1, NLRP5, VAV2, MYO9B, APPL1

Column: 13073_2025_1573_MOESM1_ESM.xlsx-Table_S9-Unnamed_60
Genes (6): DEFA1B, GNL3, ZNF79, HNRNPM, ZNF787, SERPINB12

Column: 13073_2025_1573_MOESM1_ESM.xlsx-Table_S9-Unnamed_61
Genes (5): BRD3, NDUFA7, FOXP1, ZFP28, SERPINB11

Column: 13073_2025_1573_MOESM1_ESM.xlsx-Table_S9-Unnamed_62
Genes (7): SEC11C, NUP214, CNPY1, SMIM17, SPCS1, PRR23D1, NDUFB7

Column: 13073_2025_1573_MOESM1_ESM.xlsx-Table_S9-Unnamed_63
Genes (6): NFIC, C19orf18, ARHGEF3, LHX3, ZNF705G, DSEL

Column: 13073_2025_1573_MOESM1_ESM.xlsx-Table_S9-Unnamed_64
Genes (7): NFIX, ZNF775, GFI1B, ZNF418, GOLGA6L22, ALPK2, TEX264

Column: 13073_2025_1573_MOESM1_ESM.xlsx-Table_S9-Unnamed_65
Genes (7): SFMBT1, OCM, ZNF705B, NOTCH3, ZNF417, SSNA1, DIPK1C

Column: 13073_2025_1573_MOESM1_ESM.xlsx-Table_S9-Unnamed_66
Genes (7): PHF7, EDF1, CCBE1, ATG9B, PRR23D2, NRTN, ZNF548

Column: 13073_2025_1573_MOESM1_ESM.xlsx-Table_S9-Unnamed_67
Genes (5): P2RY11, CBLN2, TLR9, DPM2, NLRP4

Column: 13073_2025_1573_MOESM1_ESM.xlsx-Table_S9-Unnamed_68
Genes (7): FUBP3, PDE4A, FBXO15, DEFB4B, IL17RD, WDR86, GOLGA8N

Column: 13073_2025_1573_MOESM1_ESM.xlsx-Table_S9-Unnamed_70
Genes (7): DOK6, GTF3C5, DRC11L, PIK3R2, RBAK-RBAKDN, ZNF583, FEZF2

Column: 13073_2025_1573_MOESM1_ESM.xlsx-Table_S9-Unnamed_71
Genes (5): EBLN2, PIN1, GTF3C4, RNF152, ZNF497

Column: 13073_2025_1573_MOESM1_ESM.xlsx-Table_S9-Unnamed_72
Genes (5): SHQ1, ZNF550, MED27, PRKACA, GIMAP6

Column: 13073_2025_1573_MOESM1_ESM.xlsx-Table_S9-Unnamed_74
Genes (5): CHDH, PRKCSH, PTGR3, RALGPS1, ZSCAN4

Column: 13073_2025_1573_MOESM1_ESM.xlsx-Table_S9-Unnamed_75
Genes (7): LOC728743, SMIM21, GOLGA8S, MAP2K2, ADAMTSL2, NLRP11, IL17RB

Column: 13073_2025_1573_MOESM1_ESM.xlsx-Table_S9-Unnamed_76
Genes (5): PPP1R26, MAP2K7, CACNA2D3, GOLGA8J, ZNF549

Column: 13073_2025_1573_MOESM1_ESM.xlsx-Table_S9-Unnamed_77
Genes (6): PSPN, SEC16A, GOLGA8T, DCP1A, ZNF547, HMSD

Column: 13073_2025_1573_MOESM1_ESM.xlsx-Table_S9-Unnamed_78
Genes (5): ZIK1, GLT8D1, GOLGA8M, SH2D3C, PTGER1

Column: 13073_2025_1573_MOESM1_ESM.xlsx-Table_S9-Unnamed_79
Genes (5): GOLGA6L6, PTPRS, LMOD3, ZNF776, RABEPK

Column: 13073_2025_1573_MOESM1_ESM.xlsx-Table_S9-Unnamed_80
Genes (5): CPLX4, LAMC3, SEMA3G, ZSCAN1, RAB3A

Column: 13073_2025_1573_MOESM1_ESM.xlsx-Table_S9-Unnamed_81
Genes (6): NLRP9, ADAMTS9, GOLGA6L7, TUBB4B, ATP9B, RAD23A

Column: 13073_2025_1573_MOESM1_ESM.xlsx-Table_S9-Unnamed_82
Genes (5): UBAC1, RFX1, RFPL4A, PCBP4, GOLGA8H

Column: 13073_2025_1573_MOESM1_ESM.xlsx-Table_S9-Unnamed_86
Genes (5): SAFB, POMT1, GIMAP1-GIMAP5, SELENOK, ZNF773

Column: 13073_2025_1573_MOESM1_ESM.xlsx-Table_S9-Unnamed_90
Genes (5): WDR82, HSBP1L1, SLC1A6, ZNF324B, SLC27A4

Column: 13073_2025_1573_MOESM1_ESM.xlsx-Table_S9-Unnamed_92
Genes (5): SPACA9, SMARCA4, C18orf63, ABHD14B, ZNF772

Column: 13073_2025_1573_MOESM2_ESM.pdf-6-Unnamed_5
Genes (8): SCD, ALDH1L2, HSD17B10, INPP4A, NMT1, GYG1, ME1, GUSB

Column: 13073_2025_1573_MOESM2_ESM.pdf-6-Unnamed_7
Genes (7): KL, ME3, GYG2, SCD5, HADH, ALDH1L1, NMT2

Column: 13073_2025_1573_MOESM2_ESM.pdf-7-Unnamed_2; 13073_2025_1573_MOESM2_ESM.pdf-9-PAM50
Genes (11): NMT2, GRK3, HMGCS2, INPP4B, ACACB, GYG2, ME3, KL, SCD5, HADH, ALDH1L1

Column: 13073_2025_1573_MOESM2_ESM.pdf-7-Unnamed_6
Genes (10): ACACB, KL, NMT2, SCD5, INPP4B, ME3, GYG2, HMGCS2, HADH, ALDH1L1
